Paper: PMC8815138
Source: Rummagene, which extracts columns of genes from supplementary tables. Genes are given as human symbols even where the study used another organism, and not in the table's order.

Column: 12885_2022_Article_9185.nxml--Symbol
Caption: There were 17,**3**  Top 20 differentially expressed genes in CRCFOXQ1KRT80CDH3CLDN1WNT2ETV4EPHX4AJUBAINHBAESM1CA7SCGNASPABEST4CRYBA2PLP1XKR4CXCL12GFRA2FEV
Genes (20): XKR4, SCGN, CXCL12, GFRA2, WNT2, AJUBA, CRYBA2, PLP1, EPHX4, FOXQ1, ETV4, CLDN1, KRT80, ESM1, BEST4, ASPA, INHBA, CA7, FEV, CDH3
